Paper: PMC12006288
Gene lists read by software from the paper's tables and supplementary files (Rummagene). Names were converted to human gene symbols, whatever the organism studied; row order is not kept.

Column: 41598_2025_98283_MOESM4_ESM.csv--Gene_Symbol
Genes (16): NLRC4 GSDMD NLRP9 GSDME MEFV MAP3K20 CASP1 GZMB TREM2 ZBP1 IFI27 ELANE NAIP NLRP6 CASP8 GZMA
